Paper: PMC3924601
Source: Rummagene, which extracts columns of genes from supplementary tables. Genes are given as human symbols even where the study used another organism, and not in the table's order.

Column: gb-2012-13-12-r121.nxml--Gene
Caption: enrichment for multiple categories including collagen fibril organization and extracellular matrix formation (Additional File **1**)  miR-29 experimentally-determined targetsARRDC4BLMHCDK6COL1A1COL3A1COL5A2FBN1FSTL1LAMC1MFAP2PPICRCC2SERPINH1SPARCTBC1D7
Genes (15): RCC2 MFAP2 SPARC COL3A1 FBN1 FSTL1 COL5A2 COL1A1 CDK6 LAMC1 BLMH TBC1D7 PPIC ARRDC4 SERPINH1
